Gene lists read by software from the paper's tables and supplementary files (Rummagene). Names were converted to human gene symbols, whatever the organism studied; row order is not kept.

Genes (44): ARNT ELF2 ERG ETS2 ETV1 ETV5 FOXA2 FOXA3 FOXC2 FOXK2 FOXO3 FOXO4 FOXO6 FOXP1 FOXP2 GBX2 HIF1A HOXB4 IKZF1 KLF11 KLF15 KLF2 KLF3 MEIS1 MEOX1 MEOX2 MSX2 MXI1 MYB NFATC2 NFATC3 NFIX NKX2-8 NR2C1 OSR2 PRDM1 PRRX1 PRRX2 SOX8 SP4 SP9 TCF7 VDR ZEB1
Column: 11658_2024_573_MOESM5_ESM.xlsx-miR-140-3p-gene_name

Genes (11): FOXP1 FOXP2 MEOX1 MEOX2 MSX2 MYB NFATC2 NFIX NKX2-8 PRRX1 SP9
Column: 11658_2024_573_MOESM5_ESM.xlsx-miR-140-3p-geneID

Genes (17): ARNT ETS2 ETV5 FOXA2 FOXA3 FOXC2 FOXO4 GBX2 KLF15 KLF2 MEIS1 MXI1 NR2C1 PRDM1 SOX8 VDR ZEB1
Column: 11658_2024_573_MOESM5_ESM.xlsx-miR-140-3p-geneID_1

Paper: PMC11031908
